Paper: PMC7063821 (part 1 of 4)
Source: Rummagene, which extracts columns of genes from supplementary tables. Genes are given as human symbols even where the study used another organism, and not in the table's order.

Column: 13059_2020_1960_MOESM9_ESM.xlsx-PD_vs_Control-Unnamed_2
Caption: patients relative to controls (n = 3 PD patients and 3 controls; Additional file **9**)  Proteomic changes involved in hemispheric asymmetry and symptom lateralization in PD
Genes (1022): STX7, RPL7, IDI1, ANXA1, CNTN2, CALB1, DYNLRB1, ATXN10, ASPA, MGLL, PHGDH, HNRNPK, SOD2, DLD, LDHA, ANXA6, PFKM, VCL, HMGN3, CHMP4B, PSD3, UCHL1, HADH, COPS7B, TOM1, APOA2, SYN1, DYNC1I2, EDF1, TGM2, PAFAH1B3, PPP2CA, GSTM3, RPL18, RPL17, TRIM2, PIN4, CAP2, ADSS2, RPSA, FH, DPYSL5, ADIRF, PPM1F, RAB1A, GAMT, ATP1A2, AP3B2, FABP5, MYG1, SPP1, ACAA2, DLG4, DNAJC6, MMAB, PITRM1, MAP1A, BBOX1, CORO1B, DECR1, PDHB, RNASET2, NUDT3, NIPSNAP3A, TBCE, CRK, NAMPT, CTNNA2, EPHX1, DNM1L, ANK2, GPI, GOT1, SAA2-SAA4, DYNC1H1, LZTFL1, SERBP1, NIPSNAP3B, CMAS, SYP, SFPQ, TPP1, RPL5, CCS, APPL1, NEBL, CD47, ELOB, NCAM2, DCLK2, OSGEP, DIRAS2, PRKAR2B, SDHA, CLIP1, SLC25A5, NEDD8, ERP44, NAPG, HDDC2, KYAT1, INA, DCXR, GCSH, DYNLL2, KGD4, MAP1LC3A, CUL3, ATP5F1C, SEPTIN6, GSTZ1, RPS2, ARPC2, MAG, RAB10, ETFA, HP, XPO7, EPB41L2, PSMD6, ASMTL, PUDP, FMOD, BID, MTPN, CBR1, MAP1S, KIAA0513, CZIB, CTNND2, SNRPD1, SLC17A7, TWF2, ADI1, UFM1, PEA15, GALE, DYNC1LI2, DDX39B, IAH1, CADM3, USO1, GSK3A, DNM1, ALCAM, EPB41L3, PSMD7, CMPK1, SERPINB9, CARHSP1, PSMA5, LAMP2, TLN2, HNRNPUL2, PTBP1, CTNNB1, SNX2, TMOD2, HBD, HSP90AA1, TXNL1, UBE2O, CTSD, RAB4A, UBA1, GRB2, RAB8B, DEK, SUOX, PITHD1, TXNRD1, CALR, PADI2, XRCC5, ACOT2, GSN, AHCY, OPA1, DBN1, MYL6, CST3, RPL22, PGAM2, PRRT3, MBP, HSPA1B, CKB, PREP, PGAM1, PRKCA, PSMC2, PLCD1, TMPO, PGM2L1, CHL1, CNDP1, UFC1, NPTX1, SERPINA3, KCNAB2, SNX5, KCTD16, PPP1CA, DLG3, CCT7, EEF1A1, PPP2R1A, SPTBN2, SNRPD3, ATP5F1D, IST1, NUTF2, NEFL, CMBL, TOM1L2, ALDH1A1, SNCG, S100A13, UBE2D3, CRTAC1, PACS1, LSM8, EIF2S1, GNB1, APEH, GET3, PNP, CHGA, ADO, DDAH1, CASTOR2, FARSB, TPD52L2, ENOPH1, NCAN, GOT2, OTUB1, ADD3, PCMT1, NAXE, DBI, MAPK3, SCRN1, ACAN, VPS29, PTPRD, ZYX, PDIA3, CLIP2, NCALD, VAT1, FGF12, PSMB1, HPRT1, ATIC, CTSH, PSMD14, GGH, PCBP1, PEBP1, DHX15, BCL2L13, ADH1B, TPM1, DUSP3, SYNPO, SRI, MVD, PRELP, CREG1, CRMP1, PRKAR2A, ME1, SUCLA2, CAND1, PEF1, NME1-NME2, DUT, CUTC, COX4I1, PCP4, DCPH1, CADM1, PPA2, DSTN, LSM5, OPCML, TIMCC, WARS1, AUH, ATCAY, CRACDL, PRPF19, PCCB, PRKACB, TBCB, NAP1L4, GPS1, PDIA4, ATP6V1F, SH3BGRL2, PCNP, MCTS1, SEC31A, SERPINB1, THY1, FLNB, PSMB6, CYGB, ACSS1, SNRPE, PSMA4, SMS, SEPTIN4, ATP6V0C, ASRGL1, NIF3L1, NHERF1, OLA1, ANP32A, KPNB1, GLUD1, TUBA4A, DPY30, TUBB4B, CPNE6, RPL10A, PLIN3, REEP5, ACTN2, HNRNPL, SYAP1, HADHA, SSBP1, PPP1CC, PSME2, NRCAM, RAB5C, API5, RAB1B, ST13, RAB7A, PACSIN1, PGK1, RDX, DERA, RPS21, PAICS, AK1, NDRG4, PIN1, PPP2R2A, BPNT1, EEF1B2, WDR44, TUBA1A, STXBP1, CCT4, GCLC, ATP5F1B, CAPS, U2AF2, NDUFV1, CORO1A, RTRAF, ARL6IP5, PSMB2, LSM4, RPS13, EEF2, CAPZB, RPL4, ATOX1, MDH2, RAP2A, TXN, RPS15, FAU, FHIT, NECTIN1, RPLP2, AKR1A1, VCAN, RPL3, PDXP, GDA, RPL15, OMG, MAP1B, S100A16, DNPEP, RIDA, HSDL2, RPS28, FGA, ALDOC, CISD1, S100A1, AHSA1, DPYSL3, PSMC3, GFUS, FTH1, RPL24, LSM7, RPS3A, PDCD6IP, FAM169A, ALDOB, PTPRZ1, MACROD1, AGRN, RPL13A, COPS3, PLEC, STIP1, NANS, DLG2, EIF3I, SERPING1, CRYM, UBE2I, RPL12, PLP1, SRSF3, S100A6, RTCB, PFDN1, GSS, SNCA, TUBB4A, ARF5, RPS18, MAPK1, HSPD1, RPS27A, NAE1, DKK3, PPP3CB, AHNAK2, PDHA1, NUDC, AGL, USP14, ETFB, REXO2, ADAP1, CUL1, NIT2, ELOC, RPS14, CORO1C, TUBB2B, HAPLN2, KIF5B, CLTC, FARSA, FASN, IGSF8, ATP6V0A1, KIF5C, ACTBL2, ENSA, UBE2V2, GM2A, NEGR1, NAA10, FAHD2A, PSMD4, DPP7, NUDT14, MTSS2, CAPNS1, TTR, PSMA7, ATP1B1, PSMD2, RAB5A, DDB1, PYGM, PSMB3, VPS26A, ACADM, METAP2, TSN, VPS26B, RPS10, LAGE3, ATG4B, HBG2, LRRC47, CADPS, ACY3, OSBPL1A, YWHAZ, PPT1, GAPDH, STX12, TAGLN, CYFIP1, CNTNAP1, TPD52, HINT2, BCAN, KTN1, RAP1GDS1, COPS5, UBC, SYT7, VPS35, EEF1A2, ILF2, ENPP6, BLVRB, SV2A, DPP3, F13A1, CYRIA, ACO2, SUCLG1, ANXA7, GSTT2B, CUTA, PDE1A, PCBP2, CAMK2A, ICAM5, TJP2, PSPH, SNX12, MIF, CAT, HNRNPA2B1, ISOC1, DCTN1, IMPA1, C1QC, ARL3, ACBD7, GANAB, MAP6, CCDC124, EIF4H, GLOD4, SKP1, GRHPR, EPB41L1, TPM2, PLA2G4B, RBP1, RPL13, LZIC, VARS1, GNPDA1, EIF5, TUBB2A, OGDH, RPL32, NCAM1, PEDS1-UBE2V1, HGS, IQGAP1, TCP1, ACAT2, LSM1, HSP90AB1, PREX2, PFKP, NEFH, GFAP, DTD1, STMN1, H1-3, TPPP3, FBXO2, GGCT, PCLO, PSMC4, AP1B1, SERPINI1, ACO1, ECHS1, PA2G4, PPP1R12A, CELF2, PFKL, DAG1, VDAC1, CUL2, RPS6, EFHD2, ACAT1, WBP2, ASAH1, APCS, PLXNA1, APRT, GNAI2, NECAB1, NTM, RPS20, CALM2, AK3, LIN7C, AIMP1, ATP5F1A, PALM, SMAP1, MECR, PSMA2, HSPE1-MOB4, DDX1, GSR, S100A4, AAMDC, REEP2, ACP1, CAPG, KCTD12, LDHB, GPRIN3, DCTN4, AKR1B1, ARPP19, ARPC3, PBLD, APEX1, NEO1, GPHN, ABHD14A-ACY1, RPS8, GMPR, CIRBP, PHYHIPL, SCP2, NAP1L1, SF1, ILF3, MAP1LC3B2, RPS3, DMTN, CDC42, EHD3, MECP2, NPM1, PSMD1, HNRNPR, GSKIP, ACOT13, NIT1, RPS25, ACTR3B, ALDH5A1, TBCA, C11orf68, DNPH1, SH3GLB2, IPO7, CYB5R1, GLTP, TPM3, PMP2, ME3, EEF1G, CAPN1, ACTB, RPS12, PLS3, FLNA, RPS17, COPS9, MCCC2, SGTB, CCDC6, TSC22D1, PGD, NUCLEOLIN, LANCL1, HSPA8, AKR7A2, SAA1, AKR1C3, COPS4, ABLIM2, MAPRE2, NQO1, SNX6, ADK, AP3D1, ACTN1, GNPDA2, B4GAT1, HARS1, PPP2R5C, PGM1, ATP1A1, STAM, RAB11A, PHPT1, NEFM, PPME1, RAB18, IVD, COTL1, RAB4B, SERPINE2, RPS23, YWHAG, SUGT1, ATP6V0D1, AASDHPPT, PAFAH1B1, GPD1, PDXK, SEPTIN5, BAG3, CCT6A, LSM3, CLIC1, BCAS1, ALDH16A1, CRKL, CPLX2, L1CAM, HMGB2, SIAE, PRRT2, TUBB, RAB14, CPNE5, TOMM70, MARCKSL1, GAPDHS, NAA15, XRCC6, TPRG1L, C1QBP, PABPC4, AAK1, CADM4, GABARAPL2, RAB5B, ENO2, CCT8, DBNL, RPL21, RAB11B, CTSZ, PRDX5, DYNLL1, CNDP2, ESD, TMA7, TPI1, EIF5A, FAHD1, HIBADH, COX5B, ALDH1L1, AMPD3, CACNA2D1, PDE6D, HEXA, UROD, IPO5, ATP1B2, GAP43, MAP7D2, PSMB5, MAN2C1, GC, RMDN3, NAXD, ACADS, NAPB, RPS5, HEPACAM, PDLIM5, PCSK1N, ACAD8, YWHAQ, EIF3F, TUBB3, NADK2, HPCAL4, RSU1, EIF4A2, COPS8, CCT2, SEC14L2, RACK1, TKT, ALDH7A1, FN3KRP, RGS6, SH3BGRL3, USP7, SNCB, PLBD2, DARS1, RPS4X, PLCG1, GNS, PSMD10, MTURN, TFG, CYB5R2, TLN1, GLRX, GSPT1, CKMT1A, RPL11, SRPK2, CBS, GRK2, DFFA, YARS1, NME1, YWHAB, CAB39, ELAVL1, LCP1, SSB, SOD1, ACTR1A, TCEAL3, PSMF1, RPS19, ROCK2, GAD2, HSP90B1, ELAVL4, NAGA, PLPBP, SUB1, DDX17, VSNL1, PRDX3, MAP2, NCDN, CRYZL1, LUM, COPS2, CRYAB, DCTN3, SPTBN1, ACOT7, ARF3, PKM, PSMD3, TSNAX, MAP2K1, RABL6, PPP5C, SH3GL3, COMT, MAPT, PVALB, HNRNPA3, GGPS1, NCOA7, HNRNPD, SET, MAT2B, UBE2K, HSPA4L, EHD2, SH3GL1, RARS1, CNP, PPP1R14A, DCTN6, PPP3CA, RTN3, HDHD3, DLST, PSMA1, S100B, ACTN4, ECH1, HNRNPH1, ABHD14B, NQO2, TPPP, NSFL1C, NFASC, CLIC4, PAFAH1B2, GMPS, HEXB, SETD7, GNG2, ACTR1B, JPT1, PIP4K2B, QDPR, ZC2HC1A, PFN2, TIGAR, SCAI, RAB21, HYI, PURA, VIM, PARP1, HK1, PARK7, CRYL1, FBLN1, ARSA, SPR, HTRA2, RTN1, CDH13, CADM2, HAPLN1, WDR1, HDHD2, CEP41, ACYP2, CPLX1, RPE, CS, CALD1, MDH1, EEF1D, NDRG2, UBA3, PTPA, RPL8, CORO2B, SH3BGRL, NACA, LGALSL, PDCD5, PYGL, RPS26, LGALS1, FABP4, SHTN1, SERPINA1, YWHAH, SUCLG2, ABRAXAS2, HYPK, SIRPA, LSAMP, TSLIG3B, EPRS1, CBX3, CCT5, HSPB1, VAMP1, TNC, MAP4, HMGCL, LRG1, PLCB1, LHPP, APP, FGG, PMPCA, HAGH, DDX6, ABAT, COPS7A, MAPRE3, ABHD10, CDV3, CRAT, CCT3, UBE2L3, COPS6, H2AC18, CASKIN1, FIS1, AARS1, TKFC, PSMD12, DPYSL2, RPLP0, PRDX2, PRPSAP1, VCP, DCTN2, RPS11, PSMD11, PGAM4, MMUT, MACROD2, AKR7L, GCA, ABLIM1, NT5C, PPP2R5E, PPIA, ALDH2, MDP1, CYRIB, EPHX2, PRR36, SRCIN1, MYO5A, HADHB, AP1M1, MARCKS, ENO1, BOLA2, AMPD2, UBE2M, GGA1, CLASP2, PSAT1, RPL19, HSPA4, PRKCSH, FABP3, ADSL, UGP2, FKBP4, GDI2, YWHAE

Column: 13059_2020_1960_MOESM9_ESM.xlsx-Matched_vs_Unmatched-Unnamed_2
Caption: patients relative to controls (n = 3 PD patients and 3 controls; Additional file **9**)  Proteomic changes involved in hemispheric asymmetry and symptom lateralization in PD
Genes (641): PRUNE2, AP1S1, CHMP2A, RPS24, SERPINE2, SGIP1, PRRT2, CTBP1, FGF12, AP3B2, SEPTIN9, MAPRE3, WDR44, VAPB, OXR1, CUL5, ITSN1, FARSA, RBP4, RPS19, ARHGDIB, DNAJC5, AP3D1, HDDC2, ITIH4, RAB11FIP5, HYPK, CYCS, ATL1, ETFB, CAP2, COL6A3, STXBP1, CTNNA2, TAGLN2, FAHD1, MAP7D1, PDE6D, PNP, CADM2, PCCA, KIF2A, CORO1C, LCMT1, ATP6V1B2, KHDRBS3, HEPACAM, XPO1, CA1, PSMB3, TAGLN, MTHFD1, CAPRIN1, ARFGAP1, MAP2K4, ECI1, CKAP5, ALDH16A1, NFS1, CNN1, RPL26, FAIM2, MECR, PPAT, PSD3, MYL6B, KRT13, GSK3A, SERPINA1, AAMDC, AKR1C2, GNPDA1, DCTN1, TIGAR, MBP, BROX, GLS, PAFAH1B2, HNRNPAB, SUCLA2, AP1B1, KPNB1, KCNAB2, INPP1, SYN3, SORBS1, ELAVL4, NCAM1, NFASC, ARPC4, FLNC, HDHD3, ANK2, OXCT1, LAP3, GSTM3, SAA2-SAA4, G3BP2, TUBB, ARPC2, GAD1, STX1B, EIF3G, PSMA4, CLTC, TANGO2, SEC31A, PLXNA1, AMPD3, C3, BGN, TBC1D24, ECI2, CEP41, INA, PIP4K2B, NOVA1, NCALD, ANXA11, RTRAF, SYAP1, CELF2, DTD1, CP, PSMC1, AKAP12, HAPLN2, CPQ, EIF3A, SYNGR3, XRCC5, HNRNPH1, GAP43, HSPA2, PCDH1, NDRG4, DPYSL2, SLC17A7, COX5B, GET3, COPS9, MAP2, PURA, KRT5, CBR3, DCTD, RAB14, UFC1, COL1A2, FECH, BLVRB, RPS16, RPS3A, EIF4B, DYNLL1, ARSA, VTA1, BSN, H2AC18, ORM1, PHF24, OGDHL, CEND1, GNA11, VPS35, PSMC2, NUDT14, NUDCD3, PGK2, PRKCB, UBE2M, MAPT, UBE2V2, SNAP91, RPS17, PDXK, UBL4A, FDXR, ATCAY, NTM, FGB, PSMD2, PRKAR1B, S100B, CHMP5, PRRT3, MYH9, DMTN, PIP4K2A, AP1M1, CCT8, FHL1, NUDT21, CLIC1, DCLK1, LONP1, RPL24, LMNA, SH3GL1, ORM2, NSF, DLG2, LZIC, ACTR1A, EIF3I, DBN1, HSPA8, SNAP25, CBX3, ATP5IF1, REEP5, CAND1, RTN3, PMVK, IDH3B, VGF, PACS1, ALB, CNDP1, ARPC3, DEK, ME3, PABPC4, IGLL5, MACROD1, ATOX1, GLUL, CAPS, NIPSNAP3A, ATP6V1A, CAB39L, SYNJ1, RAB11A, DGLUCY, DPP6, CNTN2, SNX27, GAS7, RPS10, PFDN1, ANXA1, CAPZB, SNX1, PFDN5, PAK1, VTN, SF1, TF, PTPRD, SERPINI1, SNCA, CLIP1, CADM3, MDH1, ABAT, MMAB, TBC1D10B, DYNC1I2, HNRNPC, RNASET2, SNTA1, CYFIP2, PDHX, ARPC1A, PSME2, ADA, SHTN1, ISYNA1, PTGDS, RAP1GAP2, TOM1L2, A2M, CCT6A, SND1, EIF3B, XRCC6, MAGI2, SCP2, UBE2I, AK4, CS, SRCIN1, GNG2, PRDX4, PRKDC, AQP4, PCBD1, XPO7, AHNAK2, CAMK2B, PYGL, STX7, NCDN, PIR, UCHL3, NAP1L5, CAT, CCDC6, MDH2, AMPD2, FGA, TPM1, AP2A1, TUBB4A, PCCB, DST, CTTN, PDCD6IP, GALK1, GMDS, HBD, RPS9, CMPK1, DNM1, EVL, TTC9, MYL12A, TMOD2, UBE2N, HP, TUBA4A, SET, GNAO1, THBS1, UBE2O, RPH3A, KYAT1, ATP6V1G1, HSPE1, PEF1, ADK, WIPF3, BCL2L13, OMG, ISCU, SPR, EPB41L1, DNM1L, STAM, PDIA3, ZC2HC1A, PAK3, ANXA2, TUBB3, MAP6D1, NCKAP1, DPP3, CRYAB, CRABP1, PPP3CA, PIP5K1C, SNX3, GPRIN1, MARCKS, SV2B, TTN, HNRNPR, MYG1, MTMR12, NT5DC3, GPM6A, OPA1, GSTO1, GNL1, ASRGL1, RPL29, AUH, IPO5, C11orf68, DYNC1H1, RAB2A, VAT1L, RPS6, LCP1, RPL3, TNC, CANX, COPS6, C1QBP, ECHS1, GSN, ENPP6, HEBP2, RABGGTB, GOT2, YWHAG, LDHB, PFN1, COPS7B, MCCC2, HSPA12A, PSMD11, SCIN, HDGF, PCNP, BAIAP2, TSTD1, SEPHS1, AMER2, NRGN, CLIC4, CHGA, CYRIA, ERMN, ALDH1B1, NT5C, RPL13, S100A4, RAB3C, DCTN3, HPX, SNX5, FAM107B, EFHD1, CCK, RPL4, MAP2K1, PRDX3, PACSIN1, CBR1, GFM1, WDR13, PPP3CB, ACAT2, SAA2, TUBB2A, RACK1, SYN2, IDH3A, ACTR1B, DPYSL3, FBXL18, CAPN2, ATP6V0A1, ATP5F1B, C4B, PSMC6, KGD4, LRPPRC, HAPLN4, SERPINA3, NECAB2, NUDT16, ERP44, BCAS1, SRSF3, ACYP2, MXRA7, HSD17B8, CSNK2A1, TSR2, MTURN, AZGP1, CPNE3, ARHGAP1, SPARCL1, HMGB1, PDE1B, ATP5F1D, PSME1, RTN1, HEXB, ME2, CDC42BPB, KIAA0513, ALYREF, SLC25A5, CYB5R3, KRT1, EEF1D, ATP1B1, MYDGF, NME1-NME2, ITIH2, OTUD6B, ABHD10, CALB1, STK24, DLG4, SV2A, AP2M1, ASS1, CKB, NUDCD2, TUBA1A, OSTF1, ATP2B2, ABRACL, DLG3, JPT2, GPD1L, SUOX, ATP1A2, CAMKV, PUDP, TPM2, RAB5A, DCTN5, CASK, RPS13, TCP1, PSMB5, CLASP2, GBE1, FABP7, MAP6, PPP2R2A, METAP2, MAP1B, TAF15, CARNS1, GNAQ, AMPH, PCSK1N, CTSZ, PPT1, TPD52, CASKIN1, BPGM, CPE, SPTBN2, NDRG3, AGFG1, ZYX, LIN7A, AKR1C3, ISOC2, PRR36, CAST, DUT, ARL6IP5, EPHX1, HNMT, EPRS1, DNPEP, ACTB, PIP4K2C, PRELP, MAP2K2, ALCAM, MACF1, ROCK2, ASMTL, IMPDH2, AK3, KNG1, GRPEL1, EPB41L3, PPP1CA, ADD2, NEFH, ASPA, CNRIP1, CTSB, SYNPO, SNCB, TNPO1, EPHX2, USP5, FARSB, NPTX1, LRG1, COPS3, BKGD, PFN2, SERPING1, OGDH, CAMK2A, CD47, SAA1, ATP6V1D, NEFM, NEFL, SYN1, RPSA, UFD1, APCS, RPS18, SH3GL2, FBXL16, NUMBL, HPCAL4, PREPL, ATP6V0C, CALM2, PABPC1, CFH, HOMER1, RABL6, S100A1, S100A13, YARS1, COX4I1, CORO2B, KHDRBS1, RANBP1, ATP5F1E, PCLO, CNP, CCNY, CRMP1, PLIN3, ACADVL, SEPTIN11, BAG3, MCEE, PTGR1, QKI, ACTN1, SH3GL3, STX1A, FGG, USO1, NAA15, BRK1, PLCG1, PSMD6, TUBB4B, PPP2R5E, PTBP2, PRKACA, ATP5F1A, APOA1, MGLL, RENBP, CADPS, YWHAB, VPS26B, KIF1A, GSK3B, PHYHIP, YWHAH, SIRPA, HK1, NPM1, RPS6KA2, TSLIG3B, APOE, WASF1, ACO2, SYT1

Column: 13059_2020_1960_MOESM9_ESM.xlsx-geneList-Additional_file_9_Proteomic_changes_involved_in_hemispheric_asymmetry_and_symptom_lateralization_in_PD
Caption: patients relative to controls (n = 3 PD patients and 3 controls; Additional file **9**)  Proteomic changes involved in hemispheric asymmetry and symptom lateralization in PD
Genes (340): RPL13, KIAA0513, NEFH, EPRS1, HNRNPR, PSMD11, YWHAB, EPB41L1, MAP2, TIGAR, NEFL, PPP1CA, PLIN3, ERP44, ACTB, NAA15, SYAP1, DNPEP, DCTN1, CYRIA, PPP3CA, TSLIG3B, DLG2, ANXA1, USO1, SLC25A5, ASMTL, ASRGL1, PRR36, SAA2-SAA4, ME3, CNP, TUBB4A, NT5C, CAPS, RAB11A, CBR1, CBX3, H2AC18, ELAVL4, SUOX, CLTC, DCTN3, PPP2R2A, CADM3, CCT8, CNDP1, CCDC6, NUDT14, NDRG4, PIP4K2B, KGD4, AP1M1, VPS35, NME1-NME2, GOT2, CTNNA2, SERPINI1, SCP2, CS, RPS10, PDIA3, HSPA8, MDH1, SLC17A7, SIRPA, CADPS, PSD3, RPS18, XRCC5, FGF12, PLCG1, CCT6A, RPSA, ADK, EEF1D, PTPRD, HYPK, PACSIN1, BCL2L13, ATP1B1, NTM, CLIC1, C11orf68, METAP2, MARCKS, TMOD2, SH3GL1, SNCB, RAB14, LCP1, CAPZB, S100B, AP3B2, LRG1, CEP41, RPS3A, SERPING1, SERPINA1, SF1, NFASC, ACYP2, CLASP2, PSMB5, SUCLA2, COX4I1, AP3D1, YWHAG, SHTN1, LZIC, CORO1C, ACTN1, UBE2M, ASPA, PLXNA1, ACTR1B, CAMK2A, MAP1B, SERPINA3, FARSB, LDHB, EIF3I, PEF1, UBE2I, CKB, ATP5F1A, KYAT1, COPS3, SERPINE2, NEFM, COX5B, UBE2O, PRRT2, HAPLN2, PSMD2, SRCIN1, MAPT, PCSK1N, MCCC2, HP, RTN3, DPYSL3, C1QBP, RPL24, PAFAH1B2, NCALD, XPO7, AP1B1, CAT, ANK2, GSTM3, ARSA, DEK, CTSZ, CRYAB, ATOX1, GSK3A, VPS26B, INA, NPTX1, MBP, TCP1, PPP2R5E, ZC2HC1A, BAG3, PFN2, SPTBN2, SYN1, STAM, ATCAY, AMPD2, TAGLN, HDHD3, ATP6V0A1, FAHD1, STXBP1, ALCAM, DMTN, COPS6, CNTN2, HPCAL4, CD47, AKR1C3, PPP3CB, EPHX2, CAP2, APCS, UBE2V2, DNM1, PCLO, ATP5F1D, HNRNPH1, PPT1, TUBB, FGG, NIPSNAP3A, KPNB1, GAP43, CALB1, ENPP6, GNG2, BCAS1, TUBB3, PSMD6, RAB5A, SEC31A, AAMDC, MAP2K1, MAP6, CAND1, TUBA4A, BLVRB, MYG1, RPL3, PCNP, RPS19, RABL6, SV2A, GET3, EPHX1, GNPDA1, RPS13, PACS1, PSME2, PRDX3, FARSA, PSMA4, EPB41L3, DUT, ATP5F1B, HBD, YARS1, YWHAH, PDXK, PUDP, SH3GL3, REEP5, DYNC1I2, CMPK1, MECR, DTD1, SET, ALDH16A1, NCAM1, DLG3, ABHD10, ACO2, PABPC4, SAA1, ZYX, RTN1, UFC1, PFDN1, ARPC3, CASKIN1, RTRAF, RNASET2, ROCK2, SNX5, WDR44, DLG4, XRCC6, RACK1, AK3, COPS9, ARL6IP5, PRRT3, CLIC4, ACAT2, RPL4, NCDN, AHNAK2, DYNLL1, PSMB3, PDE6D, S100A1, DNM1L, OGDH, SNCA, MTURN, CELF2, TUBB4B, ATP1A2, TPM1, ETFB, PDCD6IP, TUBA1A, CLIP1, SYNPO, CHGA, KCNAB2, IPO5, ARPC2, AUH, GSN, ACTR1A, RPS6, ABAT, HDDC2, MAPRE3, PSMC2, SRSF3, STX7, DYNC1H1, PURA, MMAB, HK1, ECHS1, PYGL, TUBB2A, NPM1, OMG, COPS7B, PNP, TOM1L2, TPM2, DPYSL2, TNC, AMPD3, MACROD1, DBN1, HEXB, CALM2, MGLL, MDH2, DPP3, S100A13, CADM2, S100A4, OPA1, SPR, FGA, CRMP1, PCCB, TPD52, ATP6V0C, CORO2B, HEPACAM, RPS17, PRELP

Column: 13059_2020_1960_MOESM3_ESM.xlsx-qPCR_primers-Additional_file_3_Primers
Caption: Neuronal nuclei from hemispheres were isolated by an established antibody- and flow cytometry-based approach [**3**]  Primers
Genes (5): MAP2, OLIG2, RPL37A, GFAP, SYT1

Column: 13059_2020_1960_MOESM7_ESM.xlsx-MatchedvsControl_RNA-seq-Additional_file_7_Transcript_level_changes_in_the_PD_hemisphere_matched_or_unmatched_to_side_of_symptom_predominance
Caption: matched PD hemisphere had 1440 differentially expressed genes, while the unmatched PD hemisphere had 82**7**  Transcript level changes in the PD hemisphere matched or unmatched to side of symptom predominance
Genes (1345): COPS7B, RALGPS2, RPS3A, ARHGAP18, EFR3B, STOML1, LYSMD3, RIGI, NSMAF, MCRS1, ANGPT2, GRINA, LDLR, ATG13, APBB3, EIF5B, MAN1C1, DNAJC12, DOCK11, ZBTB33, SAE1, BBS9, MTRF1L, ADGRB2, ZNF574, LYPLAL1, KIRREL3, SDCBP, EEA1, LIN7C, SF1, SERINC5, GPR37L1, PERP, NICN1, SMC5, EYA4, PSMB5, POM121, SNAP23, PSAP, BABAM1, TMEM231, CDC42EP1, ADTRP, ARHGAP29, LCA5, MACF1, ASMTL, PAAF1, ANTKMT, RTL8C, SVOP, SPSB3, CLIC1, EXTL1, LCP2, SEMA4C, RAP1GDS1, STK24, CHADL, B3GALT5, QTMAN, HACL2, MRFAP1, AFF3, FAAP100, JMJD4, HLA-E, TMEM259, SAFB2, PKN2, EXOC2, COL24A1, NGEF, CD38, SH3GLB2, PYGL, PHACTR2, DCAF7, PIK3R3, PIK3AP1, BTD, DNAAF9, CFAP20, PEG3, ACTR10, TMED4, GNB5, SARM1, SSNA1, CAPRIN2, NPTXR, PDE4DIP, KLHL3, IL1R1, ERI3, PPP1R14A, SCRIB, ARF5, XKR9, TIMM17B, TBK1, ITPRID2, ATRN, POLR3G, COPB2, NOL4L, TMEM263, PRCP, ST6GALNAC3, S1PR3, C3, PPP1R12A, HCK, ALKBH7, USP5, CRMP1, AKAP13, POLR2F, CCDC91, CEP63, E4F1, SIRT6, MDM2, DBF4, SPP1, MYRF, SOX10, FNDC5, PALS2, PLOD2, MT1G, CTNNAL1, ZNF208, STRN3, CIRBP, EEIG1, CYTH4, PEX16, MAFF, ARK2C, FN1, D2HGDH, ARHGAP12, MTCL2, HIP1R, ARF3, TTC33, PHF6, CARNS1, DZIP1, PPP4R2, CD302, GALNT3, ANGPTL4, NBR1, USP51, CNP, LYAR, SPRYD4, INF2, MLLT3, TNKS2, DSE, ELAPOR2, H3-3B, SMARCA1, WIPF3, GORASP1, MT1F, BACE2, ELF2, ZBTB41, PEX14, CASP7, SLFN11, MIEF2, TRIM32, AIDA, RBM17, GJB1, TLK1, ADGRL4, MED14, DTX4, SHPRH, WSCD2, NPEPPS, SKIL, FIS1, FER, LANCL2, TECPR1, RB1, LARP7, CASP8AP2, CERCAM, TRIM38, FKBP14, HELB, DOK4, MINDY2, NEMF, TMEM38A, CEP152, EVI5L, C1QTNF4, CREB5, CALCRL, CNTLN, ESS2, PLBD2, MT1M, SIK3, USP22, LRRC47, TFAM, CBR1, SDCCAG8, FGF2, CDC73, GPAA1, ARHGEF6, DCUN1D3, NMNAT2, S100A6, RESF1, HERC5, PSMD3, CERS1, APH1A, B2M, HIPK3, SCAMP5, CCDC6, CDIPT, CFI, SLC30A3, GTPBP1, CDC42EP2, DPP7, POLR2C, ZC3H4, KLHL26, MFN2, MOG, RREB1, ETFRF1, KIF5B, SMARCD1, PLEKHH1, GDI1, CREBRF, TOR1AIP2, TSPYL4, VGF, THOC2, CCNG1, PGM2, POLQ, KRT222, SLC31A2, IFIH1, ITPRIPL2, CEP57L1, CD82, PPL, KDM5C, KIAA1586, CIBAR1, ERCC5, NIT1, SOX8, NCAM1, ARHGDIG, LDB1, SREK1, HMCES, MAP2K2, KPNA6, MAST3, GRM3, SIX4, PIP4P1, CACNA1G, TMEM128, LTBR, ZNF428, SAMD4A, ZNF28, PEF1, FXYD7, CYP7B1, FANCI, RAB4B, CFAP44, SNTB2, RBM26, IL1RAPL1, PRPF39, DNAL4, SEMA4D, ANKRD62, PLAUR, CCDC7, LAMB2, NCAPH2, PFAS, SUZ12, NTAN1, N4BP3, NIN, PPOX, ZBTB3, RPL26, CAND2, ARSK, TMEM59L, PXDC1, HMGN3, HR, CD63, SCARB2, NEFM, DNAJC18, UIMC1, NFE2L2, OSBP2, PARP14, SNX17, UBA3, GGA2, PRR18, FHIP1B, FAM89A, LARP1B, IFI16, TTLL5, PUF60, ATP13A1, TMED7, ST3GAL3, CEP112, ANXA1, YPEL5, SOAT1, CD59, NACAD, LZTS1, TFEC, PTGES2, SLC38A6, TNK2, SMTN, GSPT1, WDR19, MRPL41, TBL3, RUNX1, OTUD5, TGFB1, FAM163B, STOM, NEB, TIMM9, MT2A, FAM222A, RSPO3, CELSR2, LPP, LARP4, EHMT2, SCAP, TSPYL5, ITGAV, ARFGAP1, MORN4, ZFC3H1, MORC3, PPP1R1A, SLA, ZNF496, DDOST, ARHGAP33, KLF13, PLPPR2, SLC27A1, ZXDC, DCTPP1, TUBGCP6, ZNF519, ZNF839, MMP14, SLC22A15, FKTN, LRCH1, LYPLA1, ZNF691, CCDC126, RMDN3, VPS13A, RBM42, GGT7, MYOF, ARL5A, C2CD2L, XPOT, CHST11, MEGF8, LPIN1, GTF2H3, VPS51, SLC6A7, PLLP, ANKRD49, PRR12, TFDP2, NIPBL, RNF5, LGALS8, ITFG1, JAKMIP2, DNAJC2, PGAP3, PPP2R1A, DAB2, MSRA, LPCAT2, UBE2W, CPVL, SOS1, GNG11, BCAR1, MOB3B, BMPR1A, MAP1LC3A, SLC22A17, DUSP10, TMX1, CCDC62, FAM174C, RBM10, ENTPD6, CMTM6, AKAP12, NUDT16L1, CCKBR, RNF44, SLCO1A2, ENPP6, TMEM67, PROS1, LMNB1, XPO5, GPR4, ZNF487, VASP, NRXN2, TOMM40, RASSF3, TRAPPC9, TRAM1, TMEM222, ZNF517, MOGS, HNRNPF, FLRT1, ITPR2, ENPP2, MAP2K7, MECOM, FCGR3A, CDC7, NCSTN, TAP1, NABP1, ADIRF, SLAIN2, ARHGEF9, DDX5, TGIF2, HPSE, TRIM67, DYNC2I1, NEFH, CMPK1, EMC1, CALCOCO2, ZFYVE27, IKBIP, BNIP2, PYCR2, CENPF, TENM3, PHF20L1, PNMA8B, MARCHF7, NT5DC2, FCHO2, CLIP1, FGF5, PTPN12, MAP1S, C1orf159, MLKL, TAF3, UBE2E3, GCDH, TRMT61A, OPALIN, PI4KB, SLC25A22, RSRC2, WASHC2C, RPS29, TEX261, LYN, BCL7A, NOTCH4, HID1, MICOS13, PDK1, CNTN2, DNAJC5, TRIM5, HHIP, HSPBP1, KLHL7, RPS24, FAM124A, CCDC69, DAAM2, SLTM, ZDHHC8, OBSL1, SECISBP2L, RTL6, ZNF550, DCLRE1C, CPNE6, GTF3C2, RFT1, NEURL4, GNG5, HMBOX1, TAOK2, DERA, MAG, CARD6, NHP2, MOB1A, CCAR2, SPRYD3, ZC3HAV1, KCNIP3, ERF, PAQR4, SYT11, SCYL2, PTBP3, GBA1, ACOT2, MARCHF4, PES1, RASSF8, CD58, PI15, KCNH2, CCAR1, PFKL, KCTD12, USP30, SRPK1, NIBAN1, ZNF687, TMEM179, PTPRC, SNRNP48, TPT1, NFAT5, SPIRE1, METTL25, PAPOLG, DCUN1D1, P4HTM, PCMTD1, NNAT, LTV1, RFLNB, EZR, PYGO2, NFATC4, ASTN2, BCL6, XRN1, SOCS4, ARPC4, ELOVL1, KIFC2, HECTD3, IL10RA, TECPR2, MARCKSL1, MARVELD1, EPHB6, NUDCD3, ARPC1B, PIK3CA, ITGB2, ZFAND6, TNFRSF1B, MBNL1, PCIF1, SH2B1, VAMP2, MEIS1, CTSF, TMEM59, SLC35D1, SENP6, HNRNPL, COL5A2, ABCC9, LHFPL2, TLN2, HEXA, FEZ1, PCNT, JAK2, POMGNT1, FUT8, TMEM42, CD163L1, TFPI, HLA-B, APOL1, DTX3L, OLIG2, DNAJB4, ESF1, LAMC1, ZFP36L1, SEZ6, DNAJC3, PIK3CG, DTD2, TNFRSF1A, DGUOK, EOLA2, CNKSR1, MYCN, TRPC4, JAK1, COL4A5, PPP1R3B, XAB2, ZBTB1, FEM1C, FCGR2A, KBTBD11, CDK2, TTC39A, RP2, SHLD2, RNF123, FXYD6, PPP1R14C, PIGO, TMEM86B, IPO13, PNRC2, GTF3C6, CNN3, CCDC82, CCDC186, TMUB2, SLC75A1, RNF215, HGF, LCP1, BBS4, ZBTB11, ZNF680, THAP7, DEK, PCNP, IFITM3, TMPO, ROCK1, CNOT4, SYT5, FLNC, UBXN4, B3GAT3, MS4A6A, SLC1A6, MFHAS1, LURAP1, MAP3K11, HDAC5, SEMA3B, PPP1R3F, ARMC10, IMPA1, MANBA, ANTXR2, BICRA, ENDOV, HAP1, DDX46, RPAP2, RAP1B, XRN2, USP25, PTGDS, ZNF189, GABPA, ASPA, SPICE1, ZNF536, POLR2G, CALY, NEXN, MITD1, ERCC3, MTHFD2, DBI, NOC2L, H1-0, AGPAT1, NDN, CAMKV, PPDPF, SLC11A1, LRFN2, RPS6KL1, NOVA2, FLI1, ZRSR2, MPP2, ARFGEF3, ATXN7L3B, MZT2A, FAM53B, CCDC184, F13A1, NUPR1, COL9A2, AZIN2, KCTD13, FAM111A, GRM2, OSMR, N4BP2L2, IRF2BP1, CALD1, MMP17, TMEM8B, COPZ1, RBMS1, DOCK2, TMEM186, SNRNP27, SP140L, PLPP1, STX1A, MEF2D, IKZF1, COL9A3, LAPTM5, PPP2R2B, NUTF2, ATAD2, FAM131A, SPRN, NCOA1, MTRF1, GOLGA4, GUCY1A2, EFS, ABCB8, RHOBTB2, EMSY, CNNM4, APLN, TRIM22, RNF121, KANSL1L, TUBA1A, ZNF41, B4GAT1, BLOC1S5, SESN1, TMEM25, TTYH1, NFATC2, RNF180, ROGDI, ADAMTS9, DIPK1C, SLMAP, LMTK1, NCALD, ATAT1, BORCS5, FBXO5, ANKRD12, CHUK, ARHGAP1, ASTN1, DOK3, HMGN2, THRA, SRSF11, PHF3, ANKRD26, DUSP7, MYO9A, ATG7, PPFIA1, RAB8B, NUP155, CD2AP, ANKRD24, YTHDF1, ITGA8, ATG9A, RPS27L, WNT5A, PLA2G6, CKAP2, ARVCF, RXRB, RTL5, PER2, PIGZ, TLL2, PDE4B, MRPS12, IFITM2, ZNF544, NAA16, CCBE1, TMEM240, CRTC2, LIPA, GANAB, TMEM151A, PRRC2A, APLP1, YES1, MELTF, DALRD3, LMO2, MAPKAPK2, SLC2A4RG, CASP6, SRGN, HCLS1, SORCS2, KIAA0040, COL21A1, CHMP6, DCAKD, ST6GAL2, LIMS1, DNAJC8, ITPKB, CCDC18, SNX30, GPR22, C1QB, MAP6D1, ETNK1, TMEM170B, SRSF4, TNPO2, SCLT1, GPR162, TNC, KCTD9, TYRO3, KLHL29, DNAJC6, ANAPC2, IFNAR1, ATP6AP1, TSFM, SERPINB1, PTPN2, MIS18BP1, RNH1, ECT2, MBD2, ANO6, KTN1, NKX2-2, ARHGDIB, ARHGAP42, LDLRAD3, PMM1, NFIL3, PDE3B, CTNNB1, RNF149, SDHC, USP8, MAPT, SEMA3F, LPAR6, GPR37, PLP1, CTSZ, CX3CL1, NEK7, ZMYND11, KIAA1191, SCAND1, PAG1, ENAH, FYB1, ACTR1B, CEP70, SNX33, LEF1, MGRN1, EXT2, CAST, SCN3B, JHY, MAL, ITGA11, TGFBR1, ZNF282, SRD5A3, FAM241B, MAP3K8, STK10, TAB2, ZNF92, PTGR1, PABPC1, TBCC, STAT3, NFIX, CACNB1, ZNF236, SEZ6L2, FA2H, ADAMTS8, GPS1, LGALS9, PPTC7, INTS5, TMEM121B, FRMD6, IVD, ANKMY1, NENF, ARFGAP2, GBP2, RASAL1, HTR2C, CSNK1G3, SHISA7, DMTN, EMD, EEFSEC, PRP4K, PCDHGC4, FHDC1, LDOC1, TRIM66, RAB13, CRTC1, G3BP1, TWF1, HIF1A, RAB36, GALNT17, SACS, NOP14, PLSCR1, MFSD12, COPS2, HILPDA, ZDHHC9, SLC9A8, DBNDD2, PLXNB3, CCDC22, LRTM2, ABCG1, LETMD1, TCTA, RAI1, DDAH2, EXT1, C21orf91, TMEM235, RUSC2, CIT, PNISR, KCNE4, CINP, CLSPN, HK2, CAPN2, SLC24A1, CSPP1, TMEM63A, STX2, DRAM1, CBX7, ZNF69, MYD88, DTNA, ABHD13, EFNB3, NR2F2, TNIP2, DNA2, MALT1, ANXA5, SCAF1, APBB1, ERBB3, CSGALNACT2, CASP4, FLT1, ROM1, IFT27, CHD2, CHEK1, TMOD3, B9D1, NGLY1, PLD3, CEMIP2, CHRM1, PGAP2, VPS4A, ACTN1, PLEKHG3, SWAP70, ABCA2, MPP7, NOP9, SNORC, CORO1A, MYL12A, KHDRBS1, BLCAP, ZNF675, CACTIN, EPB41L4A, PSKH1, BACE1, PHF21A, SLC39A14, NECTIN1, MANEAL, TJAP1, CAPS2, TRIP10, STK3, SPAG1, STK38, PSMB8, USP11, ADAM32, LLGL1, TSPAN15, KPNA5, ARHGEF2, CTSS, SEPTIN4, SYT12, USP15, NUP210, GCLM, CTSC, SAMHD1, PRKD3, AMOTL2, CRY2, RYK, AMDHD2, ZBTB22, SEC14L5, ZNF316, CEBPB, TGFBR2, DDR2, R3HCC1, DUSP4, ZNF653, MYCT1, ABCA10, USP45, HECW2, NOTCH1, CDIP1, MNDA, ITGB1, OXNAD1, TRMT2A, DCTN3, COL27A1, SEMA6A, KAT7, IL17RB, PRXL2C, ATP6V0B, TNFRSF10B, MIER1, ACAP3, TTI1, NUAK1, NQO1, PHTF2, COQ4, RTN4R, COA1, MYOM2, ATXN1L, HEBP2, TGFB2, DNAJC13, CLVS2, FECH, SLC36A4, TLR1, COPE, KLHL25, VPS37A, BACH1, GAS7, TRAPPC4, NPDC1, COL11A1, GATAD2B, IGSF8, KDM1B, BMP2K, PPM1H, SYNGR1, DNAJC30, EMC10, TMTC1, ELOVL5, ADCK2, CEP126, DDIT4L, PCDHGC5, H4C3, FAM13A, HDAC11, VWA5B2, GIMAP4, ZEB1, CD74, RAB27A, ZDHHC2, CD163, NAGA, TAF12, TPPP3, SH3GLB1, TMEM9, CHPF, ADAM9, KCNF1, YBX1, NAP1L1, CDYL, ZNF143, TRIM28, PPP1R18, LRFN4, DMWD, RAB5B, TCIRG1, RIMS3, TRIB2, ZCCHC7, PCDH1, BIN1, ESCO1, CHI3L1, PTPN5, SGTA, IQGAP1, SLC8A2, MYO1F, LRRFIP1, CUEDC1, GBP1, SLC35C1, TMED5, CD14, CPSF2, IRF1, LUC7L2, AKAP9, ATP10B, ZNF571, GPNMB, NDUFV1, TNPO1, RELL1, SLC50A1, PRRC2C, GPR63, INPP5D, KIF17, ZDHHC24, PCDHAC2, LSM7, OVCH1, TMEM144, ASPH, KIF22, PDS5A, WWTR1, PLEKHA5, FAM131B, NLRC5, FOLH1, ATOX1, DNAJC1, TAPBP, TMEM94, ASCC3, SUMF1, RNF152, IDE, PCBP4, DDB1, NEURL1, ABI2, SMIM7, RHOQ, PMP2, CYBB, EIF4E1B, RGP1, KNSTRN, CHCHD2, HSBP1L1, PIGQ, EVI5, APC, CCDC146, BTG1, AJM1, TRIM21, GABRE, DENND4C, DHX30, TOM1L2, LINGO1, RPGR, IRGQ, FTO, EIF3J, RHBDD2, OMA1, GNAI3, NCKAP1L, KCNJ4, ZSCAN18, RNF112, PRPF38B, PIANP, EXTL3, PSEN1, PNRC1, BCL2L13, PPP1CC, RNF217, ZNRF2, SLC2A5, GSTO2, GAMT, RAB40C, MTMR7, SLC39A13, CFAP410, MED24, VMA22, RCOR1, EPB41, SCCPDH, FSD1L, CLASP2, SMURF1, LACTB, STAB1, RPAP3, PARP9, LBR, KATNB1, GLDN, RAB29, TBC1D15, ACSS3, SP100, KCNH3, SGK2, MIB1, SETDB2, FKBP8, TBC1D14, WDR77, TPRA1, SLC30A1, ADAMTS6, PALLD, MAML2, EXOSC5, IFT52, EPHA7, ATP10D, ITGA6, ZNF596, ELK3, INTS1, USP19, OPRL1, GKAP1, BAZ1A, AP2M1, RNASE1, NIPAL3, SLC43A3, DGCR2, TNFSF13B, POMK, AFF1, TGFA, ZC3H14, ZNF512B, POLR1D
